Gene lists read by software from the paper's tables and supplementary files (Rummagene). Names were converted to human gene symbols, whatever the organism studied; row order is not kept.

Genes (1839): ZBTB49, PTMA, TREX1, NOC2L, GNRH1, CHPF2, MRPL36, MICA, PSMB9, WDR83OS, USP28, ZFTRAF1, RITA1, DDX23, FAM32A, AURKAIP1, ITGB1, SLC25A38, ACOT4, MVD, LTB4R, SEC61B, HSPE1, ITGAL, IL12A, STXBP2, TP53I13, DCTN1, ADAP1, CD99, UBB, MAP3K11, TRIM41, GRN, TUBA4A, B3GNT2, ARF1, ARHGDIB, GPS1, RBM8A, ADRB2, THEM5, SCRIB, NMB, MTCH1, SNRPB, FAM78A, CIAO2B, SLC12A4, ZNF408, ABHD17A, CALM3, COASY, ASB1, LYAR, CEP78, SELENOS, RRP1, PGRMC1, UBFD1, S1PR1, HMGN4, GSC, PSMC5, KIR3DL2, TRAPPC2L, PELO, ATP6V1F, USF2, NOTCH1, ELOVL1, APEX2, PHKG2, SLC7A5, E2F4, POLR2L, DCLRE1A, MOAP1, RFK, ATG2A, KLRC4, TPBGL, MEX3C, PLK1, FCHSD1, MAN1B1, CD52, SKIC2, IFIT2, CCT5, INPP5K, SNX20, TMEM218, LRRC14, SF3B2, PGAP3, SBK1, CDKN2C, RIC8A, DDAH2, PTCH1, B3GNT4, CACNA2D4, SLC27A3, TIMM22, ADAM15, SRXN1, HAUS3, STARD3NL, LYPLA2, CMTM3, SLFN11, FERMT3, TMEM107, CNNM3, SLCO4A1, GTF3C5, FADS3, GLIPR2, ZNF600, ZNF646, LRPAP1, FOXO4, IFIT5, CDC34, CISD3, TYROBP, GUK1, ZKSCAN7, SH3BP1, PA2G4, ISG20L2, ADAM8, COMMD8, BAG2, MEF2D, MSC, HSPA8, MCOLN1, RRBP1, HSPA13, EHD1, DCTN3, EDF1, TWF2, POGK, SH2D1A, TIMP1, METRN, CXCR6, B4GALT7, ATRAID, RCE1, UBL4A, CYP4V2, SMAD7, POLR2J, ZNF780A, KLHL9, SLC43A3, SLC26A6, SIGLEC10, GPR27, ESYT1, RAB6C, MPDU1, FBXW5, GLUL, IL2RB, KCTD15, LBX2, S1PR4, CPSF1, QTGAL, FYRD1, LRFN4, SPIN4, NRROS, CXCR4, BBC3, TDRKH, GADD45GIP1, DUSP8, GNG5, ZFP36, ZBTB33, ZNF622, ARAF, DMAC2, VIM, GBA2, SLX1A, TOMM5, SLC25A22, ZNF316, PERP, PUSL1, ZBTB48, AUP1, GNLY, CHCHD5, MRPL27, ITPR3, ACAD8, CDKN1A, UQCC2, UCK1, TSEN15, TNFSF9, MRPL51, DGCR6L, UBA5, STOML2, SHMT2, RSAD2, TEPSIN, ALG2, SRRM2, B3GAT1, GPR25, KCNK6, FAM8A1, PSMC3, LRRC57, SPN, PICK1, HLA-E, TRIM21, GOLGA7, AARS2, ADGRG1, KLRK1, JMJD6, HYAL2, HCN3, RECQL, GPR153, PLXNA1, SLC2A1, PSMD2, ZNF17, CERS2, VMA12, SLC35C1, RHEBL1, XKR8, TBC1D10C, TGOLN2, GZF1, GTF2A2, MAN2B1, TMEM50A, BRK1, PYURF, RELA, PPP1CA, NDUFS6, AGPAT2, PDZRN4, ENY2, NSFL1C, RELT, RUSC1, IFITM2, VCP, CSNK1D, PARP10, IL18RAP, CRIP1, VMA22, LENG1, PGAP6, MRPS30, ZNF384, CSNK2B, ENC1, APOBEC3H, EIF2D, PLEKHO2, CD81, EEF1A1, RASSF7, TMEM62, LAG3, ZFAND5, ANKRD52, FBXL15, PIGY, CKS2, NDUFS3, DHFR, SUN2, RER1, KLRD1, EIF4A1, PRICKLE3, WRAP73, MTFP1, TTC31, PROK2, SLC52A2, FTSJ3, VMO1, RNASEK, HHEX, BMI1, AGPAT1, CXCR2, ZNF484, AP5Z1, MCOLN2, GALNT3, UBE2J1, CYB5R3, DGCR8, NLRC3, TUBB2A, MXD3, LGR6, B3GALT4, GZMM, ARHGAP9, FKBP8, FGFBP2, P4HTM, GABARAPL2, NBEAL2, GNGT2, CLU, KIAA2013, TAOK2, DGKZ, PPM1M, INPPL1, TNFRSF14, ZBP1, HLA-F, PHPT1, HMG20B, MYLIP, ABHD14B, IGFBP3, ACADVL, LLGL2, OGFR, ALKBH6, TMEM60, GCC1, BRPF1, PEPD, HSP90B1, EME2, FH, PDIA6, TLN1, PSMB6, PLAGL2, THEMIS2, SLC38A12, RGL2, BORCS8, ACTL10, FGR, DDX39B, PSAP, BPGM, UBE2A, HCFC1, HCST, CDK5RAP3, VILL, PGAM1, HDGF, RASSF5, COPS9, SLC25A3, RBMXL1, SBF1, HECTD3, TRABD, MYL6, MYL12B, ARHGEF12, CLCN7, ACTB, HNRNPDL, ALOX5AP, IPO13, HENMT1, GDPD5, ANXA5, ABCF2, GOLGA8S, SNX18, E4F1, CD63, RTEL1, USB1, ARHGAP11A, C2CD4D, IDH2, SH3BGRL3, N4BP3, SLC25A1, KCTD10, LAIR2, NAA10, MRPL23, PTPN6, SNX22, ZNF746, CTU2, NDUFB9, MMP23B, MT2A, HGS, MED16, CHMP4B, UNC119, CTSW, MRPS12, SSX2IP, PSMD8, USP19, ACP2, SMARCC2, ABCC10, IL32, MAT2A, SDF2L1, ZEB2, PSENEN, GBP4, TMEM150A, ATG16L2, GUF1, RBM15, INTS13, RBM3, FBXO6, ZNRD2, COMMD5, KLRB1, NXPH4, PSMG1, IFRD2, HLA-G, RBBP9, ZDHHC3, MED8, APEH, LSM14B, S1PR5, TRGC1, LZTR1, DDOST, CCDC51, NDUFV1, KRTAP16-1, POFUT2, ZSCAN16, ID2, VPS4A, CCDC71L, ICAM3, CNPY3, MAD2L2, SELENOW, PTPRCAP, ANAPC4, DUSP12, AGAP2, CD48, PSMA4, CHTF18, ZMAT2, UBA1, CETN2, GAS7, TMSB10, ANXA6, PSMA6, ITPK1, IMP4, DELE1, EIF4G1, CYRIA, ANKZF1, RGS19, DHRS7, CCDC136, TP53RK, CNPPD1, SNX32, TCIRG1, FLNA, NOP9, PLEKHF1, ARSD, ZNF664, ZFAND2A, PSME3, SLC1A4, MICAL2, SLA2, PCYT2, SEC11C, CIDEB, CDKN1C, PRKAR1A, RNF44, NPRL2, RNF139, FKBP2, UBL5, TSPAN17, ATP6AP1, ABHD4, NAGLU, ZDHHC21, LYN, MRPL46, ARFIP2, FCGR3A, RNF167, BATF, SPRYD3, GPR68, ERLEC1, CCL4L1, PREX1, HOXB4, CAPNS1, RAP2A, TNFAIP1, CD84, MYO1G, ZSCAN9, PTPN18, LAPTM4A, TMEM214, DHCR24, TUFM, GGA2, MCRS1, YIPF1, PRDX5, ZNF468, JTB, HCLS1, ZNF24, PCBP4, FLII, ABI3, SRSF7, SCAMP4, CD53, ASL, GMFB, AHNAK, UBXN1, AGTRAP, RAB8A, CHCHD1, KIF22, PLOD1, MED12, MIDN, PSME1, MAN2A2, MCM5, LMAN2, TPM1, SYVN1, RAB11FIP5, PPRC1, TIMM21, NME8, COPS6, TMPPE, GZMK, ZKSCAN4, TBKBP1, PRPF31, HLA-DQB2, PEA15, ETV7, DALRD3, CCDC127, FOXJ2, CRAT, BCL2L11, LILRB1, ZYX, CSTF1, SYNGR3, CDO1, BPNT2, HTRA2, PATL2, FIBP, PLEK, ACTN4, IPO4, EOMES, PRPF38A, ADAMTS1, SLC25A5, IVNS1ABP, ITGB2, CCDC107, NPIPB5, GYG1, APH1A, AGPAT4, DYRK2, GABARAP, RNF187, BCL3, MRPL2, DDX54, SLC38A10, RBM22, HOXB2, WHRN, IER2, ATP5PB, SLCO4C1, GOLGA8O, GOLGA6L4, DPH2, ADCY7, RGS14, ADA, DUSP2, ZMIZ2, PLEC, AMMECR1L, TIMM50, TPPP, SLX9, DUSP23, APOL1, HMGN1, SLAMF6, TUBA1B, TMEM127, TSPO, LTB4R2, PCBP1, BLOC1S1, KIF21B, FBRSL1, PLXNA3, SURF4, RABGGTA, REEP4, ZFYVE28, MRPL4, PFDN5, MAN2B2, SSBP4, ARL4C, DDX11, ISCA2, ROMO1, HOPX, FBRS, CTAGE8, COMMD9, PIGO, UBXN10, ARRDC1, H3-5, B4GALNT4, RAB11B, FEM1A, SP2, SLC75A1, FAM53B, CXCR3, ACD, OASL, NUAK1, POLRMT, KLRC3, ZBTB17, DERL1, SLC4A2, AP4M1, SYT11, RNF31, ZBTB39, SNX17, NAXE, ZNF416, EMP3, GNG5B, ZDHHC12, DPM2, HACL2, GRK2, ATG4D, POLR3D, POLDIP3, TRIM25, PDLIM1, SSNA1, PLCH2, TXNDC17, TMEM205, GSTO1, HSPA5, RIPK3, BIN1, PLEKHG3, SUMO3, ITPRIP, NIP7, TPCN2, VPS26B, XBP1, TRIM11, WDR54, VPS16, LMF2, PTTG1, TMEM9B, IRGQ, RAB35, WDR81, CYB561D1, RRAGA, HNRNPK, TBC1D10B, PRR14, TSEN34, CHCHD4, COMMD3, SHISA5, PNRC2, COQ9, DSEL, CST7, ARL2, PLEKHG6, SMAD5, DMWD, PDCD5, TNFSF14, HLA-DQB1, BZW1, SRRT, A2M, PUS3, PDZD11, GTPBP1, FBXL6, ZNF23, ZC3H12A, CHMP1A, ZNF202, DDIT4, PIN1, TOMM40L, UBQLN4, ANAPC2, WEE1, KLRC4-KLRK1, TUSC2, SLC25A29, EPAS1, MRPL50, TBX21, PCOLCE, COMTD1, INKA2, TMEM53, PIK3AP1, SLC38A5, PANX1, MXD4, ISOC2, FKBP1A, TSPAN32, PIM1, CCL3, STK11IP, ADRM1, PWWP2B, BHLHE40, DUSP1, SAP30, CALR, RGS9, RASSF4, LMO4, RNF113A, HLA-DRB5, SERTAD1, ACTG1, IFI27L2, APBA3, PPP5C, C8G, SYNGR2, SLC61A1, GLYCTK, PPP4C, AASDHPPT, SSR2, CUTA, KAT5, SPCS1, SRPRA, RGP1, PCID2, MMGT1, SRI, COA3, NAA40, CIITA, CSK, ABCA2, IDH3B, LRRC45, SERF2, RTL6, PPP1R3B, PRELID1, NFKBIA, TFEB, YPEL1, CD320, PSMD6, FTL, NT5C, PDHB, GSE1, PIGW, ACTR1B, EIF6, FLOT2, ITGB7, SEPHS2, TMEM201, H2AC19, ARAP3, DGKQ, ZNF692, DYRK1B, TNFRSF1B, ATP6AP2, TNFSF12, SIGIRR, PLOD3, CAMK2N1, ALG3, ULK3, TMBIM1, GNPTG, MRPL10, UBL7, CELSR2, UBE2Q1, TIMCC, GPR65, H2BC21, RBM42, PHB1, LAIR1, LLGL1, DDX39A, ADGRG5, TCF19, LY6E, CSRP1, SH3BP5L, SEC61G, ZNF281, PHOSPHO1, NCF4, SMIM15, LYSMD2, H1-4, YIPF3, XCL2, NFIL3, CYC1, PTGDR2, INTS1, DENND3, BRPF3, CAPN10, PFN1, BCAP31, KLHDC3, DAZAP2, GBP5, RNF25, BST2, RASGEF1A, PDCD1, CCL4, CLCF1, PSTPIP1, PARP12, HNRNPUL2, GNB2, SPTBN5, ARRB2, ECHS1, SLC2A6, GFER, DPH3, LRRTM3, EDC4, PDCD2, TMEM185A, RALGDS, ITM2A, RARA, SLC67A1, MAMDC4, PSMB10, TNF, ARF5, MGAT1, PARD6G, ARMC5, UROD, STK25, NMUR1, RRP9, NCOR2, ZNF436, RHBDF2, LCN12, MRFAP1L1, IRF1, PRR5L, HES6, IDS, TSC22D3, TMEM179B, YKT6, EFHD2, DUSP4, PTK2B, KCTD5, ZAP70, SIKE1, RAB37, ANXA1, PSMD10, MLST8, PLEKHJ1, CSTB, PIGA, MUSTN1, VARS2, TAX1BP3, SH3BP2, TIFA, CCL4L2, FMNL1, POLR1F, CD5, PFDN6, EMC4, PJA1, CCDC88B, MRPL21, PLAAT4, SNAPC4, ZNF92, TSPOAP1, CYBA, RRN3, CAMTA2, DMAP1, PRDX2, SHARPIN, MLX, PPIAL4G, ATP6V0B, PCNX3, STMN1, AKR1B1, LRRC61, NUBP2, CD8A, NSUN5, CASP1, PDGFRB, BTG3, MRPL16, SPIN2B, NOD2, MT1F, PYHIN1, TXNIP, SLC6A6, CD83, CCR5, USP21, TMPRSS3, TMCC3, CCDC50, LDHA, XAB2, TOR2A, CTDSP2, UBE2L6, POLG, KLHL21, PIEZO1, PTPN7, MLF2, ATP5F1E, ACSS1, NCBP2AS2, TUBG1, VPS28, SCAND1, ADGRG3, BTBD1, GSTP1, FBXO10, HLA-DPA1, CLUH, NDUFB7, STIMATE-MUSTN1, AAMP, ZNF276, TSC22D4, IRF9, KCNAB2, C1GALT1C1, RAB24, AIP, UQCRQ, EID1, CD3E, ITGAM, CXCR1, USP5, DRAP1, IRF5, NFYB, APOL6, ARF3, CELSR3, BCS1L, OGFRL1, DOK2, COPS7A, AMZ2, WDR77, SFT2D2, IL2RG, ICMT, IKBKG, UCKL1, ORM2, SHKBP1, LGALS1, PDK2, ANAPC13, TRIM68, PGBD2, ZFYVE21, PORCN, MXRA7, DPAGT1, NFE2L1, QSOX1, IL18R1, RAVER1, ATP6V1B2, HLA-DQA1, RCBTB2, ZNF672, TRIM26, CISH, UQCRC1, ARHGAP4, NHERF1, ORMDL3, GPR75, STK16, EIF2B4, DMPK, MRPL44, CD4, MYD88, CASP3, IL17C, GSTK1, RNF6, H2AC18, CCDC102A, SPON2, ATP5MC3, PLCB2, TMED1, JAKMIP1, PPP1R26, CYB561A3, CHPF, PWP2, UPRT, S100A6, ILK, GPR35, IL15, TEX261, TRMT61A, TPGS1, MAPK7, HLA-C, R3HCC1, SAMD9L, PTBP1, MIF4GD, PVRIG, MRPL35, STING1, FAM131A, DOHH, DHX38, CD300A, TRIAP1, DAPK2, GPX7, TMEM43, HFE, ETFB, NDUFB10, NUMBL, TWF1, ATP1A3, UBC, LAPTM5, ATXN7L2, KIR2DL3, BAG6, TRAM2, CDC7, MIEF2, LMNB2, CTAGE6, RAE1, CARMIL3, OSBPL7, PPP1R18, NDRG1, TTC38, ARFGAP1, ZNF598, TPST2, GBA1, ZNF683, KLF10, CDK2AP2, ABCF3, OAS2, KDM5D, VKORC1, TYMP, PSMC4, SERPINB1, CANT1, CCNG1, SF3B4, PANK4, ECH1, CASTOR1, RAD9A, MUS81, GLB1L2, PITPNM1, CD101, DDX49, WNT1, CLIC1, BAP1, SF3B6, ULK1, NXT1, NKG7, DAXX, HLA-DRA, ABCD1, RBM38, MRPS2, MAP1S, ARHGDIA, PTGER2, PDLIM2, DPP7, PTMS, TMED9, FUT4, MYL12A, G6PD, MIIP, CD274, SLC16A3, CDKN2AIP, SASH3, PPIL1, PYCR3, ASB6, SERPINA1, BAG5, EIF4EBP1, ARL8A, MIEN1, SLC39A1, HSBP1, TMSB4X, RASSF1, CTSC, LAT, ANTKMT, SYTL1, APOBR, EIF1, TARBP2, DNASE2, P4HB, ATG9A, ISL2, CDKN2A, PNKP, FAM219B, SMC4, LPCAT1, GHITM, TMEM106A, UQCRFS1, SLC33A2, KLRG1, RGS2, FOSL2, NUDT14, ASF1A, BAHD1, DENND1C, PAFAH2, CACNB3, LRFN3, S100A10, PSMA7, POLR2K, UBXN6, EXOSC4, CD58, TYK2, TSEN54, FADD, CD37, PLEKHO1, SPHK1, SLC67A2, GMPR2, PPP6R1, ACP1, RSAD1, PGAM4, FHIP2B, SCRN2, GFUS, CASZ1, MAP1LC3B2, PEDS1, TAPBPL, S100A4, BRMS1, TINF2, SDF4, APOBEC3G, NAPB, MAGED2, PRNP, PTGDR, RGS1, NAXD, RTP4, CYTH2, RBCK1, TPP1, ABT1, CD40LG, AKT1, BRD2, NDUFS7, ATP13A2, MIF, ITM2C, CHERP, SLC1A5, MOB2, EIF4A2, TAGLN2, NXT2, RPUSD3, MCM2, MICAL1, TNIP2, ARHGEF1, IER5, OSM, H2AZ1, CREB3, APOM, GALK1, ZNF224, POLR2E, GZMA, HELZ2, SELPLG, AAAS, ZFAND2B, GET4, GABARAPL1, CFH, TRMT2A, FGL2, IMPDH1, ERGIC3, CALCOCO1, CD164, SLA, RAB29, GRHPR, PBDC1, RNF40, PML, MAP3K6, ZBTB6, RHOG, CST3, SLFN12, GSTM4, MAPKAPK3, IFNG, ANXA2R, PROSER1, RNF181, UBE2L5, TMEM120A, PREB, VAMP3, PSMB3, COX6C, CD74, EMC7, PRSS23, SLC35A4, SSRP1, CYTH4, TMEM160, RIOK2, PSME2, ASAH1, ADPRH, SETD9, PMAIP1, MANEAL, BLOC1S2, IDH3G, ZBED1, SMIM26, UBE2NL, ARHGAP27, DDX5, ACAP3, SUGP2, ZBTB7A, GMPPA, SIPA1, RNPEPL1, AP2M1, CACNA2D2, NSG1, DEDD2, CDC50A, MRPL43, FCRL6, CDCA4, RNF5, ELK1, MBD1, ZSCAN32, CLSTN3, IDI1, CDK5, MRPS18A, LSP1, MON1B, IFT20, MTHFSD, FASLG, ABHD15, DAPK3, BTN3A3, UBTF, TADA3, GDE1, MED10, CRCP, NRM, TBL3, PPP1R37, ZCCHC18, PUF60, SUV39H1, SLC46A2, SPNS1, SLC35B2, SAMD9, DVL3, KLRF1, HLA-B, JUN, PTGDS, RNH1, KMT2B, COL6A2, M6PR, TMEM208, LDB1, ALKBH5, HAGHL, CX3CR1, FGFRL1, UCP2, DEF8, SACK1G, OAS1, GRAMD4, CIC, F2R, TOGARAM2, SH2D2A, ITPRIPL1, PYROXD2, NAGPA, ZNF619, INSIG1, TAP1, BSG, DUSP5, ASB2, COG2, TESK1, MRPL55, IFNGR1, TGFB1, DHCR7, ACTR5, BAK1, GRM2, MEA1, MANBAL, ARHGEF5, CTDSP1, SSR4, GMIP, KMT2D, NEK6, OAZ1, CHST12, POFUT4, NRAS, HGH1, GK5, CREBZF, DENND4B, VAMP5, MRPL28, PLXND1, TNFAIP3, HPS1, UQCR10, TRMT112, ARPC5L, ARFRP1, CRELD2, ARL4D, NEURL1B, SOX13, MPST, DOK1, TMEM106C, CCL5, NPIPA1, D2HGDH, GFI1, ORAI1, ATP2A3, VHL, TSR2, FTSJ1, PAQR4, RNF126, P2RX5, ICAM1, IL9R, PDE1B, TAP2, PHB2, PPIB, MSRB1, MSN, NAGK, AKNA, FDXR, NCR3, TRIM3, TGFBR3L, COMMD4, SLC15A4, ZNF335, ITPRIPL2, KBTBD8, RNF166, KATNB1, ASCL2, METTL22, SERTAD3, HLA-DQA2, KLF11, ZSWIM8, VPS18, PNPLA6, RETSAT, CDKN2B, GALE, ATP5MF, RHOC, SSH1, HIRIP3, CMKLR1, PRKCD, INTS11, ABHD13, CXXC1, UNC13D, NHP2, ARHGEF19, PSMD3, ATP5F1D, RFX5, CORO1A, NDUFA11, HLA-DRB1, B2M, MAP2K3, INO80E, SLAMF7, TPI1, CD160, THAP3, VASH1, SPSB2, PLEKHN1, LAMTOR2, MAP1LC3B, LAMTOR1, ZNF319, RARG, CCR2, ZNF142, ARL2BP, TSC2, TIMM10, JOSD2, SPOCK2, IRAK1, S100A11, UHMK1, PPP1R12C, STX11, CD3D, AKR7A2, SIRT2, LIME1, OST4, TSSC4, SERPINB8, ISOC1, BCKDK, CD244, TNFRSF18, LTBP4, SFXN3, B3GNT7, VAMP7, ATP5F1B, GLRX5, DBI, HLA-DMB, TMEM147, POMP, WIZ, TLE5, ESRP2, CDCA7, RHOU, SNRPD2, KIR2DS4, TOR1A, DUSP10, CCDC85B, PDZD4, NUCB1, TUBB, PRKAB2, MDH2, GPKOW, MATK, POMGNT2, KIF3A, CFL2, KRT10, TCAF2, FRMPD3, PYCARD, SMIM30, TMED7, IFNLR1, ZNF296, LGALS3, CD2BP2, WDR18, PPIF, HLA-A, MT1E, PFKL, LCP1, FHOD1, DAZAP1, TTYH2, CD151, PRR13, RAB1B, CD2, CDC42SE1, MICB, RHOBTB2, GIMAP6, WDR46, SPATA20, GPR141, TSPAN2, CALHM2, GPAA1, GLTPD2, WNT10B, PCBD1, TUBB4B, INTS5, SYNM, BCR, IER5L, SF3A1, PSMB8, CSNK1G2, HINT2, SLC39A3, TSPAN31, RPUSD1, LAMTOR5, TRAPPC1, TOR3A, GOLGA8N, MOSPD3, WDR1, ELF4, HSD17B10, OTUB1, ARHGAP33, SIRT7, GLUD2, ZDHHC8, GMPPB, YWHAQ, SLC1A7, PRR5, ZMYM6, MIB2, BMF, OTULIN, GPR108, MGAT2, PCGF1, SAMD10, CBLL1, ORMDL2, METRNL, CDC25B, RNPS1, FOXP4, DDX56, RNF26, TMEM63B, PDRG1, MTERF2, ZNF22, DYNLT3, ITGA5, CLDND2, CKLF, CDKN2D, CLPTM1L, MRPL18, IDUA, FAS, HPS3, APMAP, GPR137, HLA-DPB1, STRN4, PLRG1, CARNS1, ATP6V0D1, NOAZFP, ARL6IP1, HNRNPF, CEBPG, SLC39A7, BCL9L, COX5B, MRPS11, POP7, BTN2A2, FKBP11, EML3, GAPDH, TBCC, PPP1R11, PRF1, RGS3, TTC16, SLC39A13, RASAL3, SLC41A1, FUCA2, URGCP-MRPS24, C3AR1, TMEM167B, ABHD16A, CLEC2B, ZBTB7B, MAP3K8, DTHD1, SHC1, HMGB2, GZMB, NAA50, CTSF, CHMP2A, RBAK, PEF1, MPG, ALDOA, RAN, CAPN15, RNASEH2A, ZDHHC11B, ZNF428, PNMA1, PRADC1, NCKAP1L, FBXO7, VMAC, LSS, EGLN2, HYOU1, ZNF687, ZNF865, GOSR2, RABGGTB, TNFRSF1A, ACTR8, FBXO5, FBXO30, CYCS, MAZ, PEX16, CTSD, DNAJC14, DHRS1, CHST10, AMIGO2, ZNF778, SLC10A3, SLC2A8, GZMH, HOXC4, CLIC3, PRKCSH, ZBTB34, BUB3, PLCG1, SMG8, DNAJB11, UBA7, PZP, BCL6, GOLT1B, IFFO1, TGFBI, PTPRE, OSBPL5, MYO1F, ENPP4, SIGLEC9, UPP1, YIF1A, SNAPC2, ATOSB, FAM50A, TBCB, RHOT2, KIF19, CYB561D2, POP4, SLC25A11, PRRC2A, SLC30A1, G0S2, ISCU, NUGGC, SLC25A4, CNOT3
Column: media-5.xlsx-Cluster3_DEGs_DETEs-GeneID
Caption: expression analysis of the cluster’s samples versus the samples of the remaining three clusters (**Table S5**)

Genes (762): NFKBIE, TTC32, MARCKS, ZDHHC12, TUBB1, DUSP6, SLC30A1, VNN1, UBXN1, TTYH3, HMG20B, GCSAM, LTBR, GIMAP1, ZNF302, NLE1, TRMT2A, HIRIP3, TUBB2A, C1QB, DPH3, TRMT6, FCGR2A, MRPS7, HMGB2, ING1, CD63, RIN1, HLA-DQB1, UQCRQ, RAB34, TMED1, ZNF467, SLC40A1, RETN, IDH3G, CTLA4, TPT1, EREG, SMPD2, LMO2, ANTKMT, LAGE3, SIRT7, ARL6IP4, GSTM3, FCN1, MTX1, S100A6, ADORA2A, BCL2A1, FTL, OLIG1, SIRPB2, HSPA1L, PLPP6, MYD88, CD180, TNFAIP2, SURF2, HINT2, EMP1, MRPS25, MRPS12, GLUD2, BCKDK, ITGAX, H1-0, LFNG, NPC2, COX7A1, CD300C, LGALS3, PLD4, MRPL24, MPP1, CDKN1C, RGL4, RELT, NT5C, PRXL2B, IFITM1, HLA-DQB2, HIGD2A, NME6, DDX49, NEDD8-MDP1, PRR7, CXCL16, METTL1, HLA-DQA1, CAVIN2, CLEC4E, VSIG2, TRIAP1, SPSB3, TNFSF13, COA3, MAFB, SCIMP, HPCAL4, ZNF22, CXCL2, RNH1, NPM3, YKT6, TMEM60, TRMT61A, PLAGL2, DUSP3, HNRNPA1, OSCAR, PYCARD, S100A9, MAPK7, IFI27, IER3, RAB39B, EIF4A1, DUS1L, TSR2, STXBP2, TRIM47, MLST8, KCNMB1, ORMDL2, FUOM, EHBP1L1, CRIP2, GAPT, NCBP2, APOBEC3A, MGAT4B, PLXNB2, TRADD, RAB31, VMA22, VENTX, ACAP3, SLC25A28, ALG2, RDH14, GOLGA6L9, NFKB2, LYZ, CSF2RB, TNNI2, ZNF202, STUB1, STX11, EME2, EIF1, KRT18, SSRP1, DTD2, THOC6, REXO4, CARD9, SLC25A1, ZNF385A, GZF1, SIGIRR, ALDOC, FASTK, ATP6AP1, P2RY2, CD93, GAA, GPR146, OAF, CD300LB, THBS3, MRPL4, GIMAP2, GLUL, PRELID1, ADM, PFDN6, SLC25A11, DEPDC7, LILRA1, SAT2, TMEM132A, DBNDD2, LTB, CTSS, POLE4, CEBPD, GPBAR1, TMEM170B, IL1B, SLC17A9, ZNF324B, TMEM107, NRROS, GPRASP1, LGALS3BP, PTX3, RCCD1, CDK20, TBC1D3, CD37, SIGLEC10, FCGR3A, CAPS, ARF5, GABARAPL2, SLC15A3, NLRP3, RGS19, TNFRSF14, ASGR2, FCER1G, WDR83OS, CUTA, TSEN34, GRINA, DTX1, PCSK1N, MOCS2, GDPD3, PTGS2, NUDT16, ENGASE, IL1RN, DUSP1, FTH1, ALOX5, PRAM1, NAALADL1, CHST2, H2BC12L, PDLIM7, HDDC3, NAA10, CORO1B, TRMT5, OXER1, CDCA7L, TMEM42, SPHK1, INF2, SLC52A2, HSD17B8, CXCL3, GSTP1, G0S2, CSTB, CXXC5, LIG4, HCAR2, NAP1L3, NOP16, MRPL46, SIRPA, CACFD1, SECTM1, PSENEN, KAT2A, FFAR2, CD300E, SYK, CD68, SDF2L1, ZFAND5, SOWAHD, RAB24, CLEC12A, MAD2L1, ARRB2, HLA-DPA1, PSMG1, TBCC, SLC37A2, BOD1, OGFRL1, GNB2, ZYX, MARVELD1, CIP2A, MRPL18, OGFR, KLHDC8B, MS4A6A, EIF4A2, COASY, AQP3, PSAT1, EIF3G, CD8A, GPR137, CDA, TM6SF1, MEFV, CDK5, NDUFA11, DDAH2, IRF7, DUT, NEFL, CLEC7A, OXLD1, LYSET, TIMM13, TGFBI, IFI30, CKB, PPIF, CCR2, PHB1, MAP3K6, ACP5, TYROBP, MRPL28, GPS1, VAMP3, BAG5, NAPRT, CAPG, CD83, FCER1A, ZNF703, CSTA, UNC93B1, SCARF1, HYI, APOA2, NINJ1, S100A8, POLE3, ALKBH2, FBXL15, UAP1L1, RAB20, DCXR, IMPDH2, FEN1, ZBED11, ZMYND15, SLC35B3, KRT10, STOML1, CLEC10A, HLX, TMEM176B, RPP25, IPO4, CD151, PLEKHG4, IRAK3, GET4, SPRY1, STOML2, CTSD, DND1, SPSB2, TREX1, SSNA1, H2AZ1, BANF1, CRELD2, TMEM208, FOS, TYMP, RBM14-RBM4, SLC22A4, ACCS, PCGF1, NCF4, APRT, TMEM177, BOLA2, TUFM, PLD6, ZNF181, LRP1, LIPN, GLTPD2, THAP2, PSMB10, LRRK2, TOE1, TMEM121, GSDMD, NOAZFP, TSPYL4, IL11RA, PGBD4, PPBP, LGALS9, RASSF4, ZNF530, CD163, NOP10, UBQLNL, CNPPD1, GEMIN8, VIM, TLR4, MED11, CCL3, ZWINT, HHEX, OLR1, DUS3L, ATP6V0B, POLR1F, SDR42E1, FES, RNASE6, HLA-DMB, HCK, SOX8, RANBP6, AIF1, MS4A4E, THNSL1, HCAR3, GTF2H4, LST1, TIMP1, VPS28, C1QA, NUDT16L1, CHCHD4, SPI1, TRAPPC5, NUDT1, TRIB1, CSF3R, ZNF175, SLC35B2, PHOSPHO2, GP1BB, PF4, ATF4, ROGDI, GUK1, ARHGEF40, PTGER2, CXCL8, NDUFB11, ZNF524, PGRMC1, TSPAN4, PTGIR, AREG, BST1, GPR183, INKA2, KLF4, RPP25L, NCBP2AS2, KCNN4, B3GALT4, SLC25A6, ATF5, LILRB2, CCL3L3, PABPC4, CASTOR1, RRAS, RRP1, TMT1A, CTSA, CIDEB, CDKN1A, KCNE3, DGCR6, NHP2, SLC2A6, PDCD2, MTMR11, MNDA, SIGLEC5, TREML4, ADAM28, MIMS2, SERPINB1, STK16, GALNT4, LRRC61, TSTD1, EFNB1, ARL11, YIF1A, CISH, CHST15, DDTL, POLR2L, SNAI1, CFP, CRIP1, PCYOX1L, CD1C, C1GALT1C1, SYNGR2, LILRA5, CIMAP1B, TP53I13, MRM1, PTGS1, MPEG1, CDPF1, MPDU1, TMEM18, CLN5, PHLDA2, CD33, DVL1, SERPINA1, SPIN2B, S100A12, SIRPB1, S100A11, PUSL1, MRPS34, FPR1, GIMAP5, TMEM186, DMXL2, EPHB6, P2RY13, FKBP1C, ETFRF1, TOMM40L, RGCC, SIGLEC14, CYBB, SPINT1, RAB32, CEMP1, NT5E, FGR, BLOC1S1, TM7SF2, IFRD2, TIPE2, MRPL51, HLA-DRB1, BEX2, AMPD2, TMEM256, TLR8, P2RX1, EEF2KMT, PEA15, FRAT2, LIN37, GBP2, CD79B, EMILIN2, CST3, MYCL, CSNK2B, SIGLEC1, PRG4, PPP1R2B, MSRB1, MAL, YDJC, NCF2, RNASE2, CFD, NAGK, ZNF502, IFITM3, RGS2, ATP5MC1, TLR2, BEX4, MYBPC3, LYL1, MCL1, LSMEM1, HYAL2, PCYT2, LILRA3, SCO2, SLC31A2, TPPP3, AQP9, AGPAT2, NEU4, THEMIS2, VEGFA, PIP4P1, CHCHD7, YBX3, APOBR, ING2, GNG5, ICAM4, DOK3, NEK2, KCNC3, LYPD2, RNF181, DDX28, DGAT1, MS4A7, SLC11A1, NFE2, ANPEP, ARFIP2, PPP1R15A, ARMCX5, GORASP1, RIC8A, FAM20C, GPR162, SURF1, IRF5, PRKCD, SCGB3A1, YPEL5, ANKRD34A, SULT1A4, NME3, SULT1B1, C20orf204, JDP2, FBXL8, CXCL1, ARL4A, HRH2, GPX1, SLC16A3, SRC, EXOSC4, PLAUR, PI16, TMEM176A, MRPS24, FAU, TRIM28, SMPDL3A, PTRHD1, SDC2, HLA-DRB5, BSG, SVBP, TUBA1A, SHMT2, TCEAL4, CD86, LILRB4, LRRC25, CTSL, ALS2CL, PSAP, CCR8, TREM1, TMEM141, PIM3, RHPN1, PEX10, TKFC, KLF5, VMO1, BCDIN3D, GABARAP, IGFLR1, DEXI, LRRN3, ATP6V1F, VCAN, THEM6, MUC20, ZNF304, NFIL3, STAB1, NOP53, CD1D, SLC25A5, RABGGTA, FOLR3, SMCO4, CTSZ, CYC1, HES1, FGD2, KTI12, SIGLEC7, MRPL53, CRCP, HMOX1, ADAMTSL4, CDKN2D, ERLIN2, TMEM205, ICAM3, AP5B1, ACVR2B, IL18BP, S1PR3, BEX3, AP1S1, FUT4, FZD1, TMEM204, TMEM150A, CD74, CD27, SNRNP25, SF1, CNPY3, DTX4, BTBD1, CCDC51, GPX4, TGIF2, CHMP2A, SPIN3, TAS2R30, CCL2, HBEGF, MFSD2A, AURKAIP1, IRF8, ALDH3B1, TMEM167B, TMEM147, CD14, LILRA2, SDR39U1, ZNF485, CALM3, KCTD12, FGL2, GP9, OSM, GALT, ID1, ZNF792, CALHM6, GRN, BCL6, TAGAP, DUSP23, BST2, TAGLN2, KLF10, PPM1M, ZNF200, CIAO2B, IL23A, THBD, HLA-DRA, CCR1, ASGR1, HK3, GEM, PNMA3, DPP7, RBMXL1, SH3YL1, JCHAIN, GAS2L1, ISCU, CBFA2T3, RILP
Column: media-5.xlsx-Cluster4_DEGs_DETEs-GeneID
Caption: expression analysis of the cluster’s samples versus the samples of the remaining three clusters (**Table S5**)

Paper: PMC10760019 (part 2 of 2)
